Paper: PMC10233025
Gene lists read by software from the paper's tables and supplementary files (Rummagene). Names were converted to human gene symbols, whatever the organism studied; row order is not kept.

Column: fonc-13-1178629.nxml--Ensembl_gene_ID
Caption: on lung cancer (4). Related information on the candidate reference genes is shown in **Table 1**  Candidate genes, primer sequences, and PCR efficiencyENSG00000155636ENSG00000106459ENSG00000089234ENSG00000136709ENSG00000111596ENSG00000151923ENSG00000144021ENSG00000120948ENSG00000010244ENSG00000165119ENSG00000150991ENSG00000075624ENSG00000134644ENSG00000163902ENSG00000142541ENSG00000196262ENSG00000102144ENSG00000133704ENSG00000104824ENSG00000100603ENSG00000080802
Genes (21): RPL13A, CIAO1, ZNF207, NRF1, TIAL1, CNOT2, RPN1, UBC, IPO8, WDR33, RBM45, SNW1, CNOT4, PPIA, PGK1, TARDBP, HNRNPL, PUM1, BRAP, HNRNPK, ACTB

Column: Table_2.xlsx-Normal-Gene_symbol; Table_2.xlsx-Physoxia-Gene_symbol; Table_2.xlsx-Hypoxia-Gene_symbol; Table_2.xlsx-0_5_FBS-Gene_symbol; Table_2.xlsx-0_FBS-Gene_symbol
Caption: Click here for additional data file
Genes (18): PUM1, RPN1, HNRNPK, CIAO1, PPIA, RBM45, HNRNPL, ZNF207, CNOT2, WDR33, ACTB, SNW1, UBC, CNOT4, IPO8, RPL13A, PGK1, TARDBP

Column: Table_1.xlsx-Normal-Gene_symbol; Table_1.xlsx-Physoxia-Gene_symbol; Table_1.xlsx-Hypoxia-Gene_symbol; Table_1.xlsx-0_5_FBS-Unnamed_1; Table_1.xlsx-0_FBS-Gene_symbol
Caption: Click here for additional data file
Genes (20): BRAP, CNOT4, PGK1, ACTB, CIAO1, WDR33, IPO8, RPL13A, SNW1, ZNF207, RPN1, PUM1, PPIA, UBC, CNOT2, TARDBP, NRF1, HNRNPL, RBM45, HNRNPK

Column: fonc-13-1178629.pdf-0-Symbol
Genes (10): NRF1, ZNF207, CNOT2, TARDBP, BRAP, WDR33, TIAL1, CIAO1, RBM45, HNRNPK

Column: fonc-13-1178629.pdf-0-Ensembl_gene_ID
Genes (17): ACTB, TARDBP, PPIA, RPN1, ZNF207, PUM1, TIAL1, HNRNPK, PGK1, RPL13A, HNRNPL, IPO8, CIAO1, WDR33, BRAP, UBC, CNOT2
